Paper: PMC5059552
Source: Rummagene, which extracts columns of genes from supplementary tables. Genes are given as human symbols even where the study used another organism, and not in the table's order.

Column: ECAM2016-5895184.nxml--Parameter
Genes (7): GATA3, IFNA1, IL10, IL17A, IL1B, IL5, TBX21
